Gene lists read by software from the paper's tables and supplementary files (Rummagene). Names were converted to human gene symbols, whatever the organism studied; row order is not kept.

Genes (169): AADAT, ADCY3, AK5, ALG10B, AMPD2, ANXA4, AP2B1, APOE, ARHGAP27, ARID2, ARL17B, AS3MT, ASB1, ASXL1, ATXN1L, AZIN1, BTBD18, C1orf54, CA10, CACYBP, CADPS, CALN1, CAMKMT, CAMTA1, CCDC92, CCSER1, CDK5RAP3, CHMP7, CIART, CLN5, CLP1, CLUH, CNTN4, COPZ2, CPNE8, CRHR1, CRY1, CTBP2, CTNND1, CUX1, DDI2, DEDD2, DGKB, DHODH, DNAJC2, DNAJC27, DPYD, DRD1, ECM1, EIF2AK3, EIF4G3, EML5, EPHA5, ERF, ESR2, EXD3, EXOC4, FADS1, FAM185A, FBXL3, FTO, GABRA2, GNAI3, GNAO1, GPR61, GRIK5, GSDMA, GSK3A, HCK, HCRTR2, HP, HP1BP3, HPR, HYAL1, IFT54, INHBE, IST1, KANSL1, KIF3B, KIF5A, LHCGR, LINGO1, LRRC37A, LRRTM4, LSMEM2, MAPK12, MAPT, MDGA2, MED19, MED24, MEF2C, MXD1, NEK6, NMUR2, NOL4L, NRXN1, NSF, OLFM2, OR9Q1, ORAI2, OSBPL7, PAFAH1B1, PER2, PER3, PIN1, PLEKHA7, PLEKHM1, PLEKHM2, PMFBP1, PMPCB, POLR2J2, POU2F2, PREPL, PRPF3, PRR15L, PSMB7, PSMC2, R3HDM2, RABGAP1L, RASA4B, RASD1, RASSF1, RERE, RGS16, RNASEL, SACK1B, SAMD5, SCAF11, SCRN2, SDK1, SEC11C, SELENOH, SELENOO, SHANK2, SKAP1, SLC22A7, SLC26A5, SLC3A1, SLC45A1, SNRNP27, SP6, SPATA7, SPPL2C, ST18, ST8SIA4, STAC3, STH, STON1, STON1-GTF2A1L, TARS2, TCF4, TFAP2B, TM9SF4, TMEM115, TMEM161B, TMX2, TTC8, TXNL4B, UTS2, VAMP3, WNT3, ZDHHC5, ZFAT, ZFP82, ZMIZ2, ZMYND10, ZNF318, ZNF664, ZRANB1
Column: media-2.xlsx-SuppTable11-Supplementary_Table_11_MAGMA_gene_enrichment_analysis_results_for_difficulty_awakening

Genes (170): AADAT, ADCY3, AK5, ALG10B, AMPD2, ANXA4, AP2B1, APOE, ARHGAP27, ARID2, ARL17B, AS3MT, ASB1, ASXL1, ATXN1L, AZIN1, BTBD18, C1orf54, CA10, CACYBP, CADPS, CALN1, CAMKMT, CAMTA1, CCDC92, CCSER1, CDK5RAP3, CHMP7, CIART, CLN5, CLP1, CLUH, CNTN4, COPZ2, CPNE8, CRHR1, CRY1, CTBP2, CTNND1, CUX1, DDI2, DEDD2, DGKB, DHODH, DNAJC2, DNAJC27, DPYD, DRD1, ECM1, EIF2AK3, EIF4G3, EML5, EPHA5, ERF, ESR2, EXD3, EXOC4, FADS1, FAM185A, FBXL3, FTO, GABRA2, GNAI3, GNAO1, GPR61, GRIK5, GSDMA, GSK3A, HCK, HCRTR2, HP, HP1BP3, HPR, HYAL1, IFT54, INHBE, IST1, KANSL1, KIF3B, KIF5A, LHCGR, LINGO1, LRRC37A, LRRTM4, LSMEM2, MAPK12, MAPT, MDGA2, MED19, MED24, MEF2C, MRPS21, MXD1, NEK6, NMUR2, NOL4L, NRXN1, NSF, OLFM2, OR9Q1, ORAI2, OSBPL7, PAFAH1B1, PER2, PER3, PIN1, PLEKHA7, PLEKHM1, PLEKHM2, PMFBP1, PMPCB, POLR2J2, POU2F2, PREPL, PRPF3, PRR15L, PSMB7, PSMC2, R3HDM2, RABGAP1L, RASA4B, RASD1, RASSF1, RERE, RGS16, RNASEL, SACK1B, SAMD5, SCAF11, SCRN2, SDK1, SEC11C, SELENOH, SELENOO, SHANK2, SKAP1, SLC22A7, SLC26A5, SLC3A1, SLC45A1, SNRNP27, SP6, SPATA7, SPPL2C, ST18, ST8SIA4, STAC3, STH, STON1, STON1-GTF2A1L, TARS2, TCF4, TFAP2B, TM9SF4, TMEM115, TMEM161B, TMX2, TTC8, TXNL4B, UTS2, VAMP3, WNT3, ZDHHC5, ZFAT, ZFP82, ZMIZ2, ZMYND10, ZNF318, ZNF664, ZRANB1
Column: media-2.xlsx-SuppTable11-Unnamed_9

Genes (317): ACP2, ADARB2, ADCY5, AK5, AKAIN1, ALDH6A1, ALG10, ALG10B, AMBRA1, ANKRD44, ANP32E, ANXA4, AP1G1, ARHGAP1, ARHGAP15, ARID2, ARMCX4, ASB1, ASB7, ASXL3, ATG13, ATG14, ATXN1L, AURKB, AVPR1A, B3GALNT1, BAP1, BBOF1, BDNF, BEGAIN, BEX2, BEX4, BICC1, BMAL1, BOLL, BRINP3, BRMS1, C16orf96, C1orf54, CA14, CACYBP, CADM2, CAMKMT, CAMKV, CAMTA1, CAV3, CCDC85A, CCNE1, CDH22, CELA2B, CERS2, CHRM4, CHST8, CIART, CIRSR, CKAP5, CLN5, CNTNAP4, CNTNAP5, COMMD4, COPA, COPZ2, COQ10B, CPEB3, CPNE8, CREB3L1, CRIPT, CRY1, CRY2, CSMD1, CTNNA2, CTSF, CXXC4, CZIB, DCAF8, DDB2, DDC, DDI2, DENND1A, DGKZ, DHODH, DLGAP3, DLGAP5, DNAAF19, DNAH1, DNAJC12, DNAJC16, DNAJC2, DRD1, DTNA, ECM1, EDA, EDRF1, EFTUD2, EHBP1, EHBP1L1, EIF2AK3, EIF4G3, ELAC1, ERI1, ESRRG, EXD3, EXOC4, F2, FADS1, FADS2, FAM185A, FBXL13, FBXL3, FBXO34, FBXO5, FEZF1, FIGNL1, FOXP1, FOXP2, FSHR, FTO, GATA4, GFAP, GLYCTK, GNAI3, GNAO1, GPC6, GPR61, GRID2, GRM7, H1-6, HARBI1, HCRTR2, HDX, HIVEP1, HP1BP3, HPR, HSPD1, HSPE1, HSPE1-MOB4, HTR6, IFRD2, IFT54, IKZF1, IL1RAPL1, ILF3, IMP3, IST1, KHDRBS2, KIF5B, LGALS3, LIN52, LRCH1, LRFN5, LRP4, LRRC17, LRRTM4, LSMEM2, MACROD2, MADD, MAGOH, MAN2C1, MAPK1IP1L, MARCHF10, MCHR1, MDGA1, MED9, MEF2C, MEX3C, MFHAS1, MIER2, MOB4, MON1A, MORF4L2, MRPL11, MSRA, MST1, MST1R, MTMR9, MTNR1B, MTRF1L, MYBPC3, MYCBP2, NAALADL2, NALF2, NEIL1, NISCH, NMD3, NME7, NMUR2, NOL4, NPAS2, NPC1, NR1H3, NRG1, NRXN1, NRXN3, NSG2, NXF3, ORAI2, OXTR, P4HTM, PAX5, PCSK2, PDE6B, PDE8B, PDS5B, PER1, PER2, PER3, PHACTR1, PHF21A, PJA1, PLCL1, PLXNA4, PMFBP1, PMPCB, PNMA8B, POLR2J, POU4F2, PPM1L, PPM1M, PRPF3, PRR35, PSMC2, PURG, QTRT1, RAB40A, RASD1, RASSF1, RBM5, RBM6, RC3H1, RCE1, RFTN2, RGS16, RGS17, RGS2, RGS7BP, RHBDL1, RMC1, RNASEL, RNF34, ROBO2, RP1L1, RPRD2, SACK1B, SCAF11, SCN8A, SEC11C, SEM1, SERPINC1, SF3B1, SH2B2, SIN3A, SIPA1L2, SIRT1, SKOR1, SLC10A7, SLC11A1, SLC25A17, SLC26A5, SLC35C1, SLC35D4, SLC35G5, SLC36A4, SLC44A2, SLC6A13, SNUPN, SNX30, SOCS4, SORCS3, SOX6, SP9, SPTBN2, SPTSSB, ST18, SUCLG2, SYT10, TARS2, TBPL2, TCEAL2, TCEAL3, TCF20, TCF4, TCP11X2, TENM2, TMEM108, TMEM161B, TMEM258, TP53I13, TRPS1, TUBD1, TXNL4B, UBALD1, ULK3, UNC5B, UQCRH, USP31, UTS2, VAMP3, VIL1, VWC2, VWC2L, WDHD1, WDR25, WDR82, XKR6, ZBTB16, ZBTB37, ZCCHC7, ZFP91, ZMAT1, ZMYND10, ZNF142, ZNF385A, ZNF408, ZNF410, ZNF423, ZNF618, ZNF821
Column: media-2.xlsx-SuppTable12-Supplementary_Table_12_MAGMA_gene_enrichment_analysis_results_for_chronotype

Genes (323): ACP2, ADARB2, ADCY5, AGBL1, AK5, AKAIN1, ALDH6A1, ALG10, ALG10B, AMBRA1, ANKRD44, ANP32E, ANXA4, AP1G1, ARHGAP1, ARHGAP15, ARID2, ARMCX4, ASB1, ASB7, ASXL3, ATG13, ATG14, ATXN1L, AURKB, AVPR1A, B3GALNT1, BAP1, BBOF1, BDNF, BEGAIN, BEX2, BEX4, BICC1, BMAL1, BOLL, BRINP3, BRMS1, C16orf96, C1orf54, CA14, CACYBP, CADM2, CAMKMT, CAMKV, CAMTA1, CAV3, CCDC85A, CCNE1, CDH22, CELA2B, CERS2, CHRM4, CHST8, CIART, CIRSR, CKAP5, CLN5, CNTNAP4, CNTNAP5, COMMD4, COPA, COPZ2, COQ10B, CPEB3, CPNE8, CREB3L1, CRIPT, CRY1, CRY2, CSMD1, CTNNA2, CTSF, CXXC4, CZIB, DCAF8, DDB2, DDC, DDI2, DENND1A, DGKZ, DHODH, DHRS11, DLGAP3, DLGAP5, DNAAF19, DNAH1, DNAJC12, DNAJC16, DNAJC2, DRD1, DTNA, ECM1, EDA, EDRF1, EFTUD2, EHBP1, EHBP1L1, EIF2AK3, EIF4G3, ELAC1, ERI1, ESRRG, EXD3, EXOC4, F2, FADS1, FADS2, FAM185A, FBXL13, FBXL3, FBXO34, FBXO5, FEZF1, FIGNL1, FOXP1, FOXP2, FSHR, FTO, GATA4, GFAP, GGNBP2, GLYCTK, GNAI3, GNAO1, GPC6, GPR61, GRID2, GRM7, H1-6, H3C3, HARBI1, HCRTR2, HDX, HIVEP1, HP1BP3, HPR, HSPD1, HSPE1, HSPE1-MOB4, HTR6, IFRD2, IFT54, IKZF1, IL1RAPL1, ILF3, IMP3, IST1, KHDRBS2, KIF5B, LGALS3, LIN52, LRCH1, LRFN5, LRP4, LRRC17, LRRTM4, LSMEM2, MACROD2, MADD, MAGOH, MAN2C1, MAPK1IP1L, MCHR1, MDGA1, MED9, MEF2C, MEX3C, MFHAS1, MIER2, MOB4, MON1A, MORF4L2, MRM1, MRPL11, MRPS21, MSRA, MST1, MST1R, MTMR9, MTNR1B, MTRF1L, MYBPC3, MYCBP2, NAALADL2, NALF2, NBL1, NEIL1, NISCH, NMD3, NME7, NMUR2, NOL4, NPAS2, NPC1, NR1H3, NRG1, NRXN1, NRXN3, NSG2, NXF2B, NXF3, ORAI2, OXTR, P4HTM, PAX5, PCSK2, PDE6B, PDE8B, PDS5B, PER1, PER2, PER3, PHACTR1, PHF21A, PJA1, PLCL1, PLXNA4, PMFBP1, PMPCB, PNMA8B, POLR2J, POU4F2, PPM1L, PPM1M, PRPF3, PRR35, PSMC2, PURG, QTRT1, RAB40A, RASD1, RASSF1, RBM5, RBM6, RC3H1, RCE1, RFTN2, RGS16, RGS17, RGS2, RGS7BP, RHBDL1, RMC1, RNASEL, RNF34, ROBO2, RP1L1, RPRD2, SACK1B, SCAF11, SCN8A, SEC11C, SERPINC1, SF3B1, SH2B2, SIN3A, SIPA1L2, SIRT1, SKOR1, SLC10A7, SLC11A1, SLC25A17, SLC26A5, SLC35C1, SLC35D4, SLC35G5, SLC36A4, SLC44A2, SLC6A13, SNUPN, SNX30, SOCS4, SORCS3, SOX6, SP9, SPTBN2, SPTSSB, ST18, SUCLG2, SYT10, TARS2, TBPL2, TCEAL2, TCEAL3, TCF20, TCF4, TCP11X2, TENM2, TMEM108, TMEM161B, TMEM258, TP53I13, TRPS1, TUBD1, TXNL4B, UBALD1, ULK3, UNC5B, UQCRH, USP31, UTS2, VAMP3, VIL1, VWC2, VWC2L, WDHD1, WDR25, WDR82, XKR6, ZBTB16, ZBTB37, ZCCHC7, ZFP91, ZMAT1, ZMYND10, ZNF142, ZNF385A, ZNF408, ZNF410, ZNF423, ZNF618, ZNF821
Column: media-2.xlsx-SuppTable12-Unnamed_9

Genes (370): ABHD17A, ABHD17B, ABHD17C, ABI2, ABL1, ACHE, ACTB, ACTG1, ACTN1, ACTR2, ADAM10, ADD2, ADGRB1, ADGRB2, ADGRB3, ADGRF1, ADGRL1, ADGRL3, ADNP, AFG3L2, AGRN, ALS2, AMIGO1, AMIGO2, AMIGO3, ANAPC2, ANK3, APOE, APP, ARC, ARF1, ARF4, ARF6, ARHGAP22, ARHGAP33, ARHGAP39, ARHGAP44, ARHGEF15, ASIC2, BCAN, BDNF, BSN, C1QA, C1QB, C1QC, C1QL1, C1QL3, C3, C5AR1, CACNA2D2, CACNB1, CACNB2, CACNB3, CACNB4, CACNG2, CAMK1, CAMK2B, CAMKV, CAPRIN1, CAPRIN2, CAST, CBLN1, CBLN2, CDC20, CDC42, CDH1, CDH2, CDH8, CDH9, CDK5, CDK5R1, CEL, CFL1, CHCHD10, CHMP2B, CHRNA1, CHRNA7, CHRNB1, CHRNB2, CLSTN1, CLSTN2, CLSTN3, CNTN2, CNTN5, CNTNAP4, COL4A1, COLQ, CRIPT, CRKL, CTBP2, CTNNA2, CTNNB1, CTNND2, CTTN, CTTNBP2, CUX2, CX3CL1, CX3CR1, DAB2IP, DAG1, DBN1, DBNL, DCTN1, DGKB, DHX36, DKK1, DLG1, DLG2, DLG4, DLG5, DLGAP3, DMPK, DNAJA3, DNER, DNM1L, DNM3, DOCK10, DRD1, DRD2, DSCAM, DVL1, EEF2K, EFNA1, EFNA5, EFNB2, EGLN1, EIF4G1, ELFN1, EPHA4, EPHA7, EPHB1, EPHB2, EPHB3, ERBB2, ERBB4, ERC2, ETV5, F2R, FARP1, FBXO45, FCGR2B, FLRT1, FLRT2, FLRT3, FNTA, FYN, FZD1, FZD5, FZD9, GABRA1, GABRA2, GABRB2, GABRB3, GABRG2, GAP43, GDNF, GHRL, GHSR, GJA10, GLRB, GNPAT, GPHN, GPM6A, GRID2, GRIN1, GRIN2B, GRM5, HOMER1, IGF1R, IGSF21, IGSF9, IGSF9B, IL10, IL10RA, IL1RAP, INA, INS, INSR, ITGA3, ITGAM, ITPKA, KALRN, KIRREL3, KLK8, LAMB2, LGMN, LHFPL4, LILRB2, LINGO2, LMX1A, LRFN1, LRFN2, LRFN3, LRFN4, LRFN5, LRP4, LRP8, LRRC24, LRRC4, LRRC4B, LRRC4C, LRRK2, LRRN1, LRRN3, LRRTM1, LRRTM2, LRRTM3, LRTM1, LRTM2, LZTS3, MAGI2, MAPK14, MAPT, MDGA1, MEF2C, MESD, MTMR2, MUSK, MYH10, MYO5A, MYOT, NDRG1, NECTIN1, NEDD4, NEFH, NEURL1, NEUROD2, NFASC, NFATC4, NFIA, NGEF, NLGN1, NLGN2, NOS1AP, NPAS4, NPTN, NRCAM, NRDC, NRG1, NRP1, NRP2, NRXN1, NRXN2, NTN1, NTNG1, NTNG2, NTRK1, NTRK2, NTRK3, OPA1, OXT, OXTR, P2RX2, PAFAH1B1, PALM, PCDH17, PCDH8, PCDHB10, PCDHB11, PCDHB13, PCDHB14, PCDHB2, PCDHB3, PCDHB4, PCDHB5, PCDHB6, PCDHGC3, PCDHGC4, PCDHGC5, PCLO, PDLIM5, PDZRN3, PFN1, PFN2, PICK1, PIN1, PLXNB1, PLXNB2, PLXND1, POU4F1, PPFIA2, PPP1R9A, PRNP, PSEN1, PTEN, PTK2, PTN, PTPRD, PTPRF, PTPRO, PTPRS, RAB17, RAB29, RAB3A, RAPSN, RELN, RER1, RHOA, ROBO2, RYK, SDK1, SDK2, SEMA3E, SEMA3F, SEMA4A, SEMA4D, SEPTIN11, SEZ6, SEZ6L, SHANK1, SHANK2, SHANK3, SHISA6, SHISA7, SIPA1L1, SIX1, SIX4, SLC7A11, SLIT1, SLITRK1, SLITRK3, SLITRK5, SLITRK6, SNAPIN, SNCA, SNCB, SNCG, SPARC, SPARCL1, SPOCK2, SPTBN2, SRGN, SSH1, STAU1, SYBU, SYNDIG1, SYNGAP1, SYNPO, TANC1, THBS2, TIAM1, TLR2, TMEM108, TNC, TNF, TNR, TPBG, TSC1, TUBA1A, TUBB, UBE2V2, UNC13A, UNC13B, UNC13C, UTRN, VCP, VPS35, VSTM5, WASF1, WASF2, WASF3, WASL, WNT3A, WNT5A, WNT7A, WNT7B, YWHAZ, ZMYND8, ZNF365, ZNF804A
Column: media-2.xlsx-SuppTable13-Supplementary_Table_13_Bonferroni-significant_pathways_enriched_for_difficulty_awakening_loci_in_MAGMA_analysis

Paper: PMC11419237
